Source: Rummagene, which extracts columns of genes from supplementary tables. Genes are given as human symbols even where the study used another organism, and not in the table's order.

Genes (11): ACTB, ALDH7A1, ANXA1, CSTF1, EEF2, FLNA, GAPDH, LMNA, LMNB2, PGK1, PSMA6
Column: oncotarget-06-5324.pdf-2-Unnamed_1

Genes (6): ALDH7A1, ANXA1, LMNA, LMNB2, PLAUR, PSMA6
Column: oncotarget-06-5324.pdf-7-FLNA

Paper: PMC4467152
